Source: Rummagene, which extracts columns of genes from supplementary tables. Genes are given as human symbols even where the study used another organism, and not in the table's order.

Genes (11): ATM BRAF BRCA2 ERBB2 ESR1 GATA3 MAP3K1 PIK3CA RB1 TP53 TSC2
Column: 41467_2026_76662_MOESM4_ESM.xlsx-Figure_4-Hugo_Symbol; 41467_2026_76662_MOESM4_ESM.xlsx-Figure_4-Gene

Paper: PMC13597495
